Source: Rummagene, which extracts columns of genes from supplementary tables. Genes are given as human symbols even where the study used another organism, and not in the table's order.

Genes (15): CCR6 CCR9 CD24 CD5 CD69 CD80 CD86 CXCR3 CXCR5 ENTPD1 FAS FCER2 NT5E SELL SPN
Column: Table1.xlsx-Hoja1-Supplementary_Table_1_Average_Mean_Fluorescence_Intensity_MFI

Paper: PMC11985456
